Source: Rummagene, which extracts columns of genes from supplementary tables. Genes are given as human symbols even where the study used another organism, and not in the table's order.

Genes (7): IL6, IL5, IL17A, IL18, IL4, IL2, IL10
Column: 41598_2025_Article_98301.nxml-Table_1-Cytokines

Paper: PMC12022178
